Paper: PMC9416553
Source: Rummagene, which extracts columns of genes from supplementary tables. Genes are given as human symbols even where the study used another organism, and not in the table's order.

Column: viruses-14-01833.nxml--Cytokine
Caption: S4 was statistically different between CMV shedders and non-shedders according to Wilcoxon rank-sum testing (**Table 6**)  Results from Wilcoxon rank-sum test: CMV shedders versus non-sheddersGRO-αIL-16IL-18IL-6IL-7MCP-1RANTESIL-17IP-10ITACMIP-1β
Genes (7): CCL2, CCL5, CXCL10, IL17A, IL18, IL6, IL7
